Gene lists read by software from the paper's tables and supplementary files (Rummagene). Names were converted to human gene symbols, whatever the organism studied; row order is not kept.

Genes (48): AR, ESR1, ESR2, ESRRA, ESRRB, ESRRG, HNF4A, HNF4G, NR0B1, NR0B2, NR1D1, NR1D2, NR1H2, NR1H3, NR1H4, NR1I2, NR1I3, NR2C1, NR2C2, NR2E1, NR2E3, NR2F1, NR2F2, NR2F6, NR3C1, NR3C2, NR4A1, NR4A2, NR4A3, NR5A1, NR5A2, NR6A1, PGR, PPARA, PPARD, PPARG, RARA, RARB, RARG, RORA, RORB, RORC, RXRA, RXRB, RXRG, THRA, THRB, VDR
Column: mmc1.docx-0-NR

Genes (28): AR, ESR1, ESR2, NR0B1, NR0B2, NR1D1, NR1D2, NR1H2, NR1H3, NR1H4, NR1I2, NR1I3, NR2C1, NR2C2, NR2E1, NR2E3, NR2F1, NR2F2, NR2F6, NR3C1, NR3C2, NR4A2, NR4A3, NR5A1, NR5A2, NR6A1, PGR, VDR
Column: mmc1.docx-0-Gene_ID

Paper: PMC8819107
